Source: Rummagene, which extracts columns of genes from supplementary tables. Genes are given as human symbols even where the study used another organism, and not in the table's order.

Genes (5): ABTB3, FOSL2, HMOX1, IGSF9B, NR4A2
Column: mmc8.xlsx-Related_to_Figure_5c-GENE; mmc8.xlsx-Related_to_Figure_5c-Symbol
Caption: 6_eBioMed_Mo et al_Supplemental File_20231021.xlsx

Paper: PMC10694053
